Gene lists read by software from the paper's tables and supplementary files (Rummagene). Names were converted to human gene symbols, whatever the organism studied; row order is not kept.

Genes (703): PIGG, CEBPG, DARS1, BCAN, EIF4EBP1, NTAQ1, DESI2, TKFC, AARS1, HOXC4, GNG7, BMP2K, CDC42EP4, TIMELESS, PPP6R2, SPACA6, SLC25A20, ZNF689, AZIN1, VMP1, NEU1, RAB11FIP2, SLC26A11, FBXO32, RRBP1, TRIB3, THAP12, AP3M1, PLAUR, JUN, IARS1, MCTP1, ARHGEF2, ATF3, SULF2, CLIC1, TACC3, NT5C3A, ZFP36, KANK2, PDE7B, NDRG2, NOP56, MYLK, SON, ACO1, RBMS3, RNFT2, MYADM, ZNF512, PIN4, RHOC, COL11A1, PCM1, DCTN4, BEST1, DDT, ARF4, DMTN, BEND7, MTMR6, CCND3, SPECC1L, FUCA1, HMBOX1, NIPA2, TJP1, CTH, FSTL1, SNAI2, PER2, API5, FEZ1, MRPS18C, GBE1, ROBO2, RSL24D1, DNASE2, LIAS, MCEE, RRS1, UBE2D2, CCND1, FAM110B, BMPR1A, EN2, SPRYD3, GOSR2, FBXL16, OGDH, TK1, ZWINT, MAP3K7, ZHX3, HOXB2, ZNF627, ARID5B, GLTP, SOX6, WBP4, PTTG1, MYL6, RHOJ, ANKS1B, PREP, ANXA11, ALDH6A1, DUSP1, GULP1, PRDX1, COX4I1, DDIT4L, CCDC43, CC2D1B, SLC7A1, IDH1, CCN2, PABIR1, IGFBP6, MRPS33, HNMT, TMED3, MOK, RPS6KA5, MCRIP2, KLHL22, SLC1A1, TIPARP, YPEL3, ZFAND1, SMIM11, ADM2, KBTBD7, ZDHHC7, TFAP2C, MAPK9, ANKDD1A, FANCB, DHDH, CCDC106, MMD, MCM7, SOX13, NDUFC2, PNPLA7, NIBAN1, SMPD1, CNPY4, MTCH1, CARS1, ZFP91, ALDH1A3, LONP1, HNRNPA1L2, PHF14, ARL5A, FIBP, COBLL1, CA14, SMAD4, SLC11A2, SARS1, AP3M2, SLC26A6, NKX2-2, GTF2H3, STAM, COX17, TRIM61, SYNGR1, RRM1, PLP2, FKBP11, DENND1A, FBRS, ID2, TSR2, SALL4, NDUFA8, PA2G4, UBXN2B, CUL5, NDUFB3, EIF1AX, YPEL4, RHBDD1, TMEM51, MID1IP1, MCCC1, EPRS1, DIPK1A, MRPS10, PRDX3, BBS12, PRPF38A, FOXRED2, ATP6V1E2, STXBP2, CALR, GCNT3, HAX1, CCT5, GUF1, DPH2, RPL23A, TMOD2, TMEM26, COX7A2, RUFY3, CDK13, DCLRE1A, RBSN, POT1, MYC, DPYSL4, GRB14, CD14, ADNP, SP3, TRAF3IP2, GSN, SFMBT2, CSNK1A1, HES6, DNAJC10, PLCXD1, ZNF490, ZNF419, TUBE1, TGFBR2, MGMT, ATAD1, METTL6, CARHSP1, RPP40, CRYL1, TCEA1, APH1B, ODC1, SLC25A15, ACACA, PAG1, PKDCC, SPHK1, RND2, LPP, TIMP2, CACNA2D4, HSPA12A, COX7A2L, SDHA, DYNLRB1, FAM135A, CEMIP2, EBAG9, SPC24, LAMP2, HINT3, NOC3L, RABGGTB, NAP1L4, CRTAP, REPS2, ATP5MF, IFT52, NDUFS5, PARP8, PRRG1, ANP32B, ARL5B, PAX8, GARS1, DDX50, AMMECR1, GEM, ASB9, FBXW5, MAGOH, HNRNPUL1, MDGA2, RNF216, DUSP23, PODXL2, SHMT2, CSNK1D, PPHLN1, DSG2, PHGDH, NDUFA2, LONP2, MAGED1, MR1, SYTL2, LRRC8A, MCUB, IFRD1, TLE1, POLR1D, BUB3, NDEL1, BCL11A, HES1, CNOT7, ERH, IDH3G, EIF5, RIPK2, KHDRBS3, ADM, CCNB1IP1, DNAJC9, PTP4A1, ENPP2, USP6NL, RIOK1, CCPG1, SEC11C, ORC6, DDIT3, NLGN4X, GPR19, GABARAPL2, MAL, MRPL33, GPER1, GEMIN2, FBXW4, SENP6, ARL2BP, NETO2, XPO4, PRKCD, NSF, CASQ2, KLK3, TUSC3, RHOBTB2, METTL2A, ODF2L, SRPK2, ZBED4, PFN1, ARHGAP11B, NIFK, CHKB, ARSD, IPO11, NLGN1, RGMB, CYB561, CGGBP1, DBNDD2, POLR2H, PLAG1, ADD3, MYNN, UBE2D3, EFHD1, UCN2, THNSL1, PCDHA1, FKBP7, ASNSD1, PLD1, EML3, UNG, DNAAF4, PCK2, SRSF12, PRKAG2, MCOLN1, ACAP2, THUMPD1, AIMP2, LRRC8D, CAPN5, CUL4B, AGPAT5, SLC6A9, PDE4B, KEAP1, CCDC50, CIPC, RASD1, COX6B1, SDF2L1, NDFIP2, PBRM1, MEF2D, VAPA, PLPP7, ACOT7, ATP6V1E1, PMP22, NAMPT, IRAK1, GPNMB, PLOD3, MAD2L1BP, PLEKHG1, TSC22D3, LUZP1, LCP1, SEC31A, IBTK, PLD6, APOE, BEX2, CTSC, LRRC2, CD151, CLEC2D, OCIAD2, PMAIP1, TUBB4A, CXCL5, MTO1, PRCP, HS3ST2, MRPS35, SNX13, CDK5RAP3, SH2B3, GCNT2, POMC, TEAD4, ASNS, SEPSECS, BBS4, KCTD12, MERTK, UGT8, JADE3, SPAG5, HSPA2, ZMYM4, FAM13A, CEBPB, CCN1, CSRNP1, TFAP2A, DNAI4, SEH1L, MED1, MANF, ANGEL2, DDX39A, KLF2, THOC1, FAHD2A, ZDHHC14, TCEAL3, LSM8, CCNH, LARS1, HSPA4L, NRTN, GNA12, FSCN1, CENPM, TRAPPC6B, CD63, MIPOL1, CDC42BPA, LMNA, ASCC1, ATP6V0E1, XPOT, PTGFRN, SGCD, NPRL2, CDK10, TROAP, ZNF518A, SPARC, GAPDHS, BRWD1, ZNF365, MGST2, IRF2BP2, CEP72, ZNF197, ATL3, ZFP1, DDX19A, SETDB2, RASSF2, RIOX2, HTATIP2, BEX1, UPF3A, HSPA9, HNRNPM, NAA15, ACAA1, YAF2, AKR1A1, ZMYND11, CENPI, TNFRSF19, NUDCD2, SGIP1, ARMC10, PRSS23, CYTH1, PPIL6, TMEM209, SLFN5, OTUD1, ELP2, CCNG2, CBR4, HEBP1, SLC44A1, DPH3, RWDD1, PIP4K2A, SLC31A1, ZNF518B, C5, RHOT1, ACSF2, SUOX, CHAF1A, EIF1B, YARS1, IRX5, ZSWIM4, FGD1, GEMIN8, ECHDC3, IRAK1BP1, RAD51B, ENOPH1, NUDT1, VPS37A, ANKRD37, MTSS1, RFPL2, CHAC1, PPP2R1A, NPM3, BCL2L1, POLR3B, MARS1, TAF4B, ASF1B, HSP90B1, PPARGC1A, MLEC, CAPG, PLPP4, ANG, SLC39A6, NIBAN2, BLTP3A, IFI27L1, PTRH2, IPO13, PQBP1, CAMK2D, GMFG, TTLL7, TBC1D10A, RTL8C, ANKRD11, PPIH, FCMR, NCBP2, S100A13, WDR26, CTPS2, SLC1A4, RAN, STAP2, HSD17B4, RARRES1, APPL1, CETN3, PTOV1, RPN1, C1GALT1C1, BBS7, CEP57, IFRD2, TYMP, UBIAD1, ZNF770, TRAPPC1, UGT2B10, SUMF1, ZCCHC17, CHN1, RELL1, PFAS, PHF19, CMTM7, RAD51C, COMMD3, TMEM182, TFIP11, POLR3H, ARMC1, MAPK10, ATF4, LASP1, CD302, ZNF558, ZNF22, PAQR8, ZNF37A, TMEM169, SPOCD1, HM13, EIF4A3, KCNN2, RIT1, PIGQ, CMTM3, EIF4A2, CISD1, PRMT2, CHD1L, COL13A1, PINK1, CBX7, HAS2, MXI1, MTHFD2, GAR1, CPSF4, ABTB1, AP3B1, KDELR3, HNRNPH3, PRKCA, CD200, GABBR2, DEF8, APOBEC3B, SMARCD1, HK2, P4HB, DOK5, TSEN15, ARL4A, CHMP4A, ADAMTS1, PYCR1, FKBP2, HNRNPUL2, SCAND1, UBL5, IDH2, NCAM2, IK, GOLGA7, KCNIP3, AASDH, RCAN1, TYSND1, HAUS8, RNF128, NFKBIA, KDELR1, PKM, SENP7, ZNF777, TLE4, ABCA5, SPP1, ZNF25, E2F5, ACAD8, SHC4, SKA2, TRAPPC6A, ERICH1, MEGF9, SF3B4, GOT1, RPS23, TAF9B, AHCYL1, RNASE4, WARS1, ME2, CDC42SE2, KIF20B, BCAS4, UCHL1, AFF3, NEDD8, DHRS11, COX7B, AHNAK, PCNP, ATPAF1, DHRS1, VPS28, GHITM, SESN2, CNN3
Column: SKI2-4-e394-s005.xlsx-SupplementaryTable1_CALM_vs_Una-Unnamed_1

Genes (704): NR2F2, ZNF135, GABRB3, SLC25A36, IFT56, HYCC1, ITGA2, IGDCC4, SH3BGRL2, EXT2, SMPD2, DPH5, H1-2, RPL26, ANK2, CDKN2D, SLC38A1, RALGAPA1, TTC27, PROCR, HADHA, AIM2, AMMECR1L, RASIP1, PREPL, RAB31, CPSF2, KIF5C, NOP53, MICB, SLCO4A1, GINS2, DZIP1, IRF1, PIAS1, PGAM1, BACE2, ACTN4, RPL15, PIGF, LCE2A, CEP290, ZNF622, MCM3, TCEAL4, ACAA2, GAGE5, USP42, RPS17, ZBTB47, EIF4B, CRMP1, SPATA2L, GLIPR1, CEP170, SH2B1, IRF4, MCM5, FXR1, KRTAP19-1, CITED1, SLC2A3, HLA-F, MRPL30, TMEM198, USP21, SETD3, RWDD3, HIVEP1, LRP11, PTK7, S100A4, IL10RB, DYNLT3, SYPL1, NCEH1, RNASEH2C, SRSF2, COMMD4, TTC5, PABPC4, CYB561D2, ZNF830, RNASEH2A, RPS3A, LONRF1, LEPROTL1, HSPA5, COPA, PTCHD3, SLC35A1, GRB10, ZNF74, RCN3, IL33, PRORP, AIG1, ZKSCAN8, PTPN13, SURF4, SLC7A8, CSNK2A2, FZD3, OTOF, FGGY, ZFP90, ENO1, RHPN2, SEC23B, LETMD1, SEC22A, NAA38, RABGGTA, TES, HOXC6, ERAP2, ATMIN, ST6GALNAC3, NEFM, MARK1, RALA, ID3, TMEM176B, SEC61G, NCOA7, RAMAC, NDN, CXADR, SPRY4, TMEM176A, LYPD5, SLC2A10, LRRK2, P2RY12, STOM, UST, RPLP1, ACTN1, SNX30, STK32B, TSPAN13, SPATA22, MBLAC2, DNER, FBN2, CSNK1G3, IGF2BP3, ARID3B, PTK2, CLXN, CARMIL1, MARCKSL1, MBNL2, ATP6V0B, SAMD5, EPHX4, TMEM64, GPR161, AKAP8, RPL5, RNF14, FBXL20, ST3GAL4, LRRC23, LXN, WNT5A, CHCHD10, FERMT3, USP2, UGT2B17, STXBP1, ZBTB41, NPAS1, TENM4, STEAP1, ALDH1L2, UGT2B11, KRTAP19-6, MN1, ZCCHC7, PSMG2, IMPACT, PANX2, SLITRK2, MMP3, H2BC11, CAPS, WHRN, RPL14, ARHGAP4, RPS4X, TSPAN18, THY1, CCN3, ITGA1, TMEM59, SH3YL1, DSTN, CDKN1B, IMMP2L, RPL21, IMPA2, PTCRA, RCSD1, DUSP5, ANXA3, SS18, SLC31A2, TAF13, TMEM255A, CCK, STK32A, RPL17, ZNF706, CORIN, CCDC3, PPP2R5E, SCARB2, HSPA1L, TMSB15A, HFE, PRKX, MICA, TMEM45A, TMEM63A, TMEM208, SLC25A39, SRSF6, CMKLR2, SP4, PSMC1, SH3BP4, NFS1, MESP1, ZEB2, GAGE12B, MCM4, SOD2, LIG1, POP4, PGP, DNMT1, HOXB5, PPME1, KCTD14, GFRA1, RGS7, FAP, TJP2, PPIL3, MED14, PECR, BCL2L2, FLNC, CYP2J2, TTC39C, EYA2, UQCRC1, TCIRG1, UGT2B7, ESRP1, CLTRN, ZNF549, SERTAD2, CLPTM1L, FAM171A1, CKB, IRS1, DCT, MRPL45, SYTL4, RAB6A, TPM2, UXT, HS3ST3A1, HMOX1, FEN1, SPRED1, HACL1, FOXD1, NHSL3, ZNF773, H2AC17, AKAP7, MED16, TRIM38, COL6A3, FUT8, MTAP, MYL9, ZC3H6, SAMD13, SPON2, SEMA7A, COL1A1, NUP37, ZXDB, TRPV3, ACADVL, PSMC3, USP53, CFDP1, CYTL1, TCF12, CIMAP1D, SNRPA1, MCOLN3, PTCD2, TMEM68, LINS1, MXRA5, ELF4, NOTCH4, FURIN, LYPLAL1, TXNRD1, MEIS2, GCNT1, SERINC2, CDK19, RPS6, GPT2, KCTD1, PFKFB4, L1CAM, KYAT3, ANKRD36, ALCAM, LINGO1, ZNHIT6, GSR, CMTM6, RGS12, KIF13B, DLX1, PAOX, OSTF1, TXN, ID1, SOX18, WDFY2, NACA, PCOLCE, PHACTR1, ACER3, EFEMP1, EMX2, BRD7, NMU, TMTC2, NME5, TPM4, HOXC8, SERPINI1, MED28, PDZRN3, RNASEK, GNAS, ALG14, ARCN1, INTS2, BMPER, CHTF18, CHCHD7, HOXC9, ENTPD5, PRDM1, MRPL34, DIAPH1, GEMIN5, PDCD2, STEAP2, PBX3, UBE2F, PIK3CB, SLC35B1, YIF1A, PGBD5, CDK2AP2, CD68, THG1L, CASP1, ZNF667, TCF4, GALNT15, SLC25A5, DRC9, MAMDC2, SLC2A14, EIF2S2, COL3A1, SLC22A5, PARD6G, FGF2, TRNT1, MID1, PGM2L1, OAF, SKIC3, EEF1AKMT3, RNF144A, STAC, LMBR1, TLCD5, SLC37A1, CMC1, ZNF672, KCNAB1, PCSK1N, APOC2, IL4R, PTGES2, DCUN1D1, MGLL, ZNF407, ELAPOR2, SCG5, CALB2, NUFIP2, PNCK, ME1, ZNF469, CLIC4, FASTKD5, PMS2, FUNDC1, SHMT1, GK, TEX15, CCDC110, RNF185, EYA3, MTHFD1L, FBXO25, YOD1, SPCS3, GJC2, SEL1L, BCLAF1, OXSR1, IVNS1ABP, GNAI1, LPL, FICD, SRP54, TOMM34, ZNF616, SCCPDH, ATP5PF, ALB, PTX3, FCF1, PCDHB14, ITGA5, GSDMD, SLC35E3, CTSL, BLOC1S6, SYT15, ABCA8, EIF6, SNX25, GADD45B, ZNF559, MRPL22, PRTFDC1, MELTF, SOX2, CNIH2, PNPLA4, MAP3K5, IL20RB, FGFR1, CCDC77, RFLNB, NOX4, CNEP1R1, CPM, ZDHHC23, GMPPA, LOXL3, TMEM80, TMEM144, LYRM4, GNG2, NEBL, INCENP, ETS1, ABCC2, YIF1B, ZNF302, ST7, RASL11B, FAR2, S100A16, RPL4, DCAF8, TBC1D31, OSBPL9, IMPDH2, H2BC8, ABCC4, PSPH, NCK2, CYC1, SEMA3C, ABHD8, CADM4, GAD1, ADAMTS9, RPL19, PDLIM5, KLHL42, MDGA1, DSP, TAGLN2, DHRS7B, POLE2, CRIM1, ZNF311, TRPM8, KCTD18, ARPC2, SERGEF, ACOT11, RPL22, PON3, ADPRHL1, ITGA6, NANOS3, RNF123, FEM1B, GMPPB, AP1S2, PSME3, BLOC1S5, GMDS, ZZZ3, LACTB2, GPR137C, FAM89A, ELOC, ZNF544, H2AC21, MLKL, PSAT1, NOL11, TAOK3, TGS1, ATM, LMF2, TICAM2, IFT38, NUDT3, GPR153, SLC39A4, HEYL, CENPB, HR, ATP2C1, KCNS3, TTC13, SEC13, LDHC, TAC1, DUSP22, OAS1, YJU2B, DYNC1I1, CPSF3, ARNT2, NPTX2, CALCOCO2, COP1, SLC39A10, ZNF30, KRT86, ZFAND2B, DCUN1D4, MGST3, CLEC2B, ALOX5AP, KLHL29, ZSCAN18, VAPB, KIZ, NR4A3, BTBD6, LNP1, RYK, RPAP2, GPX3, RAB10, AGTR1, TMEM150A, RNF144B, OCA2, TMEM185A, CERS2, DLG3, SPATA7, WWC2, NAV2, SLC24A1, FLRT3, GCC1, LIMA1, S100A6, MAP3K1, FLYWCH1, ZNF581, ARL4C, CACNA1H, SAC3D1, GLA, PENK, PABPC1, RABIF, TSTD1, ACADM, PACSIN3, FHL1, PLIN3, CSPG4, MSC, SERTAD1, IFT88, LSR, BET1, NES, CRISPLD2, LYRM7, AP1B1, FNTA, DDX1, H2AJ, GALNT2, GXYLT1, IL17D, TOR1AIP1, EPB41L3, SLC39A1, VLDLR, ATOX1, ZNF35, NTN4, LPCAT3, FOXRED1, PNPLA6, ADGRB3, RPL10A, FAM167A, MVP, GPI, ZNF277, SERPINB1, IL33R, FSTL5, S100A1, TYW3, VWCE, TOMM20, BTF3L4, ANO4, RAD51, EMILIN2, GABRA5, TXNRD2, RBM14, CAP2, S100A3, COMMD6, SFRP1, MACROD1, RPAP3, SRPX2, CDR2, NKX3-2, FNTB, PGAM4, GALK2, RTN4R, TARS1, LRPPRC, NDUFV1, EIF2S3, RPL36, ITPK1, DDR2, TAGLN, TCEAL8, HNRNPA0, PIGY, SH3D19, ZNF561, GSK3B, TRAPPC9, PLEKHO1, RPA3, AASDHPPT, PPP1R3E, PNKP, SUMF2, TNIK
Column: SKI2-4-e394-s005.xlsx-SupplementaryTable1_CALM_vs_Una-Unnamed_2

Genes (1795): WWP1, WASL, FGD1, ZMYM6, GLRX, GPT2, ACTR3, PIGK, SYTL4, AAK1, RPL36A, TMEM131L, KYAT1, CIB1, TMEM45A, CAPN1, ALKBH6, CH25H, HSPA9, ROBO1, OSBPL9, SPTLC1, CDV3, ABCB5, SPARC, ING1, MBTPS2, TTC9C, ZCCHC17, MLKL, AADACL4, TLE4, NDUFA10, HPS6, ATP6V1G1, PPM1H, MED25, PCSK7, CYB5A, CIDEB, PURB, DSP, TMEM214, SYTL2, MAOA, SRP72, PEDS1-UBE2V1, NSD3, SIAH1, MLF1, MIA, CPNE3, ZC3H6, LIMK2, MED11, SUPT3H, NUP37, PRKAB2, TANGO6, PSMD7, HSPA6, RASEF, TIGD2, SACS, ANKRD11, LTN1, GORASP1, CAP2, SDF2L1, PCNP, JUND, CDKN2B, GARRE1, ZNF692, MRPL51, MDM4, ATP1B1, SCD5, FNTB, SRGAP2, H4C8, LAMP2, ADAM19, OPTN, KYNU, ERBB3, GPBP1, AP1G2, SRRM1, RBM17, UTS2, RGMB, SPG7, DESI2, FBXL15, FKBP1A, MAP3K6, RALA, SORCS1, RALGAPA1, EIF3M, YME1L1, PRKCE, DEF8, AMN1, MRE11, SOX6, XPOT, FYRD1, AKR1B1, FAM149A, TUBG2, UBALD2, SP110, CTDSPL2, NBN, SLC22A15, SMARCAD1, GDF15, NCSTN, RNF170, PAOX, IFIT5, SS18, RHBDD1, SMPD1, EDNRB, DUS4L, ZNF518B, FYCO1, FAM174A, HEY1, PIK3R1, ALDH1A3, ENPP2, PICK1, SLC25A15, TUG1, PTPRU, CCDC107, ARPC2, PTPN9, TMEM98, LRRC37B, MED16, RTN3, THAP1, RPL13, ATG4A, TMEM18, DDB2, PRORP, SORBS3, SMOX, PDLIM1, MIB1, MRPL33, GNPTG, RPS6KB2, AHCTF1, LCOR, RARRES1, ZNF138, FOXRED1, MAMLD1, SETDB1, HIPK3, CHD7, SMC6, HM13, ZNF644, TMEM26, CAMSAP1, CCDC152, MYOF, METTL13, NDUFA12, CD84, DNAJA2, NUCB2, MAK16, PLPP2, MLH1, HOMER2, EIF4EBP1, MAPK6, PHKB, TOMM5, GGPS1, SOX13, EXT2, DLG3, CCDC97, FBXO28, TMEM209, CAPN2, NOAZFP, GPSM2, UFM1, PANK3, SERPINB6, S100A6, FKBP2, MAPRE3, SMPD2, PPP3R1, NTNG1, TCF25, MKRN1, CELF6, OSBPL6, CDK2AP2, CEBPG, SARM1, CAMTA2, DYNLT2B, MMUT, KLF3, TRIM7, PPP2CB, TSPAN3, ZNF536, RCHY1, CD59, SMG5, KAT2B, CCDC50, NUPR1, CAST, RNPEP, PUS7, PPT2, NECAP1, POLR2J, NCEH1, BCL11A, TIMM9, CASP3, ODC1, TFB1M, STAG2, COG3, SPR, SLC50A1, BAD, ACYP1, BCCIP, VIM, OPLAH, BEST1, CENPB, PTTG1IP, PHACTR2, ARFGEF3, ZNF800, HIBADH, ZNF697, LYRM1, ARHGAP17, OPA1, SCAMP1, DDT, SEC61G, SUZ12, TAOK2, ULK4, TLCD3A, SEC22B, ZNF749, ATP6V1E2, HACD1, PTPN3, MMGT1, DHCR7, SLC38A10, ULK2, SMC4, KIF22, ZNF408, RETREG1, MAGOHB, ACTR1A, TTLL5, NIBAN1, GNL3, TNFRSF19, CFAP97, KLHDC8B, XBP1, CNOT12, PKM, RTL8C, PALS1, CPEB1, BACE1, DCAF12L1, ANK2, H4C11, LAMB1, CCDC69, ATP5IF1, CLP1, HLCS, HSP90B1, PIP4K2A, RARRES2, SSX2IP, SUN2, CAPNS1, TFPT, LRRC8D, PDLIM5, PAG1, TCEAL3, ZBTB11, UBE2I, ACER3, MCM7, SDAD1, TM7SF3, NDUFA2, SPOP, RRP1B, ZNF280B, ZNF684, IGFLR1, SESN2, HOXA9, PDCL3, ARID5B, MARK3, IRAK3, ZNF419, NUDC, TSPO, H2BC11, GALNT1, ANG, ANKRD37, CYB561, CDH15, TUBB3, ATP11B, YPEL3, RPL34, PPIC, CTH, IP6K2, SNAI2, KLHL29, BRWD1, MCRS1, COX6B1, MTHFD2, TRPM1, CEBPB, FSCN1, DSTN, CDK4, LRIG2, GABPB2, RAC1, RNASE4, EIF3J, NT5C3A, POLR3C, MREG, RAB39B, FXYD5, PAK1IP1, BCOR, VPS26C, AFF1, MED27, APTX, DLST, CLIC4, POLR2H, NDUFS5, PSENEN, ATP5PF, EIF4G2, ABL1, PQBP1, LRRC1, PHLDB2, TULP4, PTP4A3, ACSS2, ATG4B, SENP7, THOC1, BEND5, ABCB1, LRP10, NOTCH3, PEPD, MAP2K4, FOXRED2, ZNF174, PRELID3A, BAG3, ATIC, MVP, MR1, DCAF16, YARS2, GLA, MBLAC2, GUK1, TMEM183A, PLD6, FAIM2, PRDX6, EP400, DHRSX, EIF3B, MFAP2, PRDX4, PPP3CB, PLXNC1, ZMYND11, NUP54, RIF1, RUNDC3B, WBP4, CHMP2B, CHAC1, BCL2, CCDC91, SHOC2, TTC19, CNOT7, RCAN1, PODN, CCNB1IP1, RIMS3, DARS1, CEACAM1, ANAPC10, TRIP10, VAMP8, UBA1, PMS2, MOSPD2, HTATIP2, GALK2, LAMTOR2, DDX60L, TJP2, MORF4L1, METTL4, MID2, SERINC3, SRPK2, PDCD6IP, LYST, STAT4, KDM3A, RPAP3, CCPG1, EFHB, FRK, GGACT, PGAM1, DUSP16, NTF3, SIRT1, SHMT2, SPP1, SLC6A9, TADA2A, GABARAPL1, FAM89A, DERL2, AKR1A1, TM2D3, BTF3L4, HS3ST2, ALAD, INCENP, TGFBI, ZNF594, TYMS, SFT2D2, DHODH, ATG10, ABCA1, LMLN, ZNF404, ICE2, ZNF614, AHNAK, MED4, ARHGEF2, ZXDB, PLIN3, FAHD1, CCND1, PLCD4, ZBTB41, MELTF, SCML1, MIS12, CORO1B, SH3TC1, TTLL7, GOT1, SLC1A4, DNM1L, ANOS1, MEX3C, SNRPA, STIM2, HRK, PTDSS1, SPAST, GTF3C2, CALD1, IARS1, NPHP1, ZNF285, NEDD8, CCDC6, ST6GALNAC3, CSNK2A2, NFIL3, GRSF1, ZNF626, NRBP2, FAM135A, SQOR, STRADB, PKD2, HIRIP3, ATP23, BAX, ZNF777, IGFBPL1, F2R, TEKT3, LYPLA2, GGH, IP6K3, MCEE, TSC22D2, TENT2, UGP2, TARS1, PPME1, NFIA, POLDIP3, ATP5MF, NAE1, ZNF280C, GPM6B, PCGF6, TIPE1, DNAJB1, DENND2A, ANXA7, MGST1, ANKRD46, RALGPS2, RTCA, BRD7, ABCB7, LXN, RBM22, ZBTB2, TC2N, DCTN1, DDX19B, TICAM2, ZFP90, SLC31A2, RBBP8, ACAP2, CDK5R1, NOP56, GTF2H3, RCN1, EXOSC8, WDR33, IRX2, ZDHHC13, JMJD4, HADHA, TPP1, PLAUR, TRIM51, OCA2, AMFR, VLDLR, ARFGAP1, MRPL4, GMPPB, DECR2, IFT122, SLC9B1, ZNF841, ISCU, NANS, COQ6, AKNA, CYBRD1, PNPO, XRN2, CSNK1A1, NRROS, ISG20, TMEM170B, SCLY, CCNO, RIOX2, DPH6, ST3GAL2, DCUN1D4, CD14, PLAAT4, PURA, ASF1A, PIBF1, NUDT21, CHEK2, COX17, YY1AP1, ASNS, SLF1, DACT1, PPIL1, LONRF1, GTF3A, HSPB2, RPS6KB1, HERPUD1, SIRT5, MED22, ZNF319, MRPL21, ANXA3, HSPBAP1, IL17RE, PPARG, ZNF181, DOCK11, CPVL, TMEFF1, IVNS1ABP, USP16, PRDX2, RNF5, DSG2, ZBED5, AKR7A2, LEPROT, SOCS6, GEMIN2, CNBP, PALM, ECHDC3, CMTR2, METTL3, STAG1, APOBEC3F, MVB12B, EFNB2, PUM2, NCKIPSD, ACAD8, RAB3C, ENOSF1, MCF2L, DDX60, HNRNPK, LTV1, CRBN, AK2, EML3, SSR4, S100A13, METRN, NDUFB6, CCNY, PCK2, CRMP1, PLAAT1, MRPL42, CEP170, GPR19, SEC61A1, TNIP1, TSEN34, PNPT1, VCL, ETS1, ROCK1, GABRA5, UBXN11, NCAM1, ABCB4, BRI3BP, THUMPD3, VTA1, TNFAIP8, PDCD2, LRPAP1, THAP9, CES1, SLFN12, OTUD1, JPT1, NIN, ZNF558, TMEM132D, AASDHPPT, CDC42BPA, EIF5, IFI16, COPE, LRCH4, KATNA1, SDHC, AEN, RAVER2, NEFH, KBTBD7, VKORC1, RNF150, ZNF627, METTL9, SPATA6, DCTN4, DIP2B, IL7R, ZNF561, CORO2B, PIN4, SH3BP4, DYNC2LI1, SDHA, VANGL2, CTSC, TESMIN, NEK6, ZBTB21, CLK3, PER3, KLRF1, NUDT1, DAPK1, TGFBR3, CLIP1, KHNYN, SLC25A40, AK1, SART3, SLC6A15, PELI2, NUP160, EIF1AY, SLC25A43, MOXD1, ZDHHC8, TCEA1, ZFP69, FOCAD, DDX18, AGPAT2, LRWD1, BCAN, DNAJC8, IDH1, TRIM33, AGPAT4, TOX4, SLC25A4, SRPX2, LSM3, GNG10, CLINT1, APEH, TIPRL, GBE1, ST8SIA6, PLP2, EMP3, RRS1, VWA8, FBXO30, NSL1, CYBA, SNRPB2, PLPP5, CHFR, MPP1, GAB1, ATP5ME, CD44, IFRD1, DOK5, ENC1, GK, GCNT2, CRTAP, HLTF, AGTRAP, VPS13C, AMPH, MRPL34, IKZF5, TRAPPC6B, KCNS1, CLEC11A, COPB2, PBRM1, IFT88, TGM2, GNB5, PPP4R3B, ZNF823, TWIST2, REV3L, CDKL3, INVS, ANKS1B, PTOV1, RGS2, FKTN, ALDH2, RAB3GAP2, SLC5A10, TMCC1, ST3GAL1, PRRX1, PCM1, KHDRBS3, ATOX1, PHETA2, STX2, NFE2L2, PTGES2, NCOA3, TOX3, CCDC34, WDR35, PARD6G, RPL14, PILRA, IGFBP4, EIF2A, MYNN, BCDIN3D, DNAAF10, PPP1R15A, N4BP2, UTP18, MFGE8, ATXN3, QKI, CAMSAP2, DBNL, TUBE1, PCBP4, CABLES2, FBXW11, POLA2, FLYWCH1, BMPR2, NRAS, TXN, TRMT10A, PSAT1, MME, SF3B4, GPI, PSMD5, CTNNAL1, PLAGL2, PCGF5, RCAN3, DOCK6, IKBIP, SEPHS1, TBPL1, CRYM, REPS2, PLA2G4C, CSPG4, GYG2, HACD3, ZC3H14, ALDH5A1, CCS, GPNMB, TFB2M, KEAP1, BCAP31, NAA15, ANXA1, UQCRB, TNRC6B, ME1, PAM, SIL1, MID1IP1, PLEKHH2, PLAG1, GBP2, PHF3, FANCL, PAQR8, SNX5, IFT52, BIVM, ARL4A, WARS1, ANTXR1, SLC3A2, GNG11, OSGIN1, SLFN5, SRR, KLC1, TMEM208, MALT1, GAS6, NAALAD2, WAC, RPS15, EBNA1BP2, CSRNP2, RFC1, CAPN7, ZNF69, CD320, COX7C, CNRIP1, ARL6IP5, LTA4H, BPGM, ING3, TBC1D8B, PCCA, ATAD1, SIDT2, ENOPH1, UBL7, ZDHHC12, C1QTNF9B, NIBAN2, EPHX2, EIF1B, SUMF1, NR1H3, ATP5MK, SPECC1L, RTP4, TRAPPC1, PIGQ, AARS2, VCP, KITLG, PHF20L1, RNF38, PFDN4, TIMP1, BBS4, RBSN, TMEM70, ITFG1, PPOX, TMEM9B, PPP1R15B, VAMP5, PTK7, NKAP, RPA2, KLF12, UBP1, CROT, ZNF571, TLK2, DPP4, ACACA, VHL, ZNF550, MOB4, GNAI2, TST, CALCOCO2, WASHC3, AKAP7, CCNE1, ESR1, NRP1, MAN1B1, PHF14, ACAA1, CBX4, PHLPP2, UNC45A, CCDC59, TMEM160, ATP5MG, NDUFA3, HOXA5, ZNF140, PDE4B, TRIB3, DNAL1, VPS54, BLTP3A, TENM4, NCBP2, PIK3CA, SLC11A2, AFF3, AMMECR1, HSD17B8, SVBP, MTX3, PROCR, ZNF45, APRT, EBAG9, ZNF503, FBH1, UQCRQ, DCAF10, ZHX3, GTF2H1, DAD1, MSL2, NUFIP1, SERP1, NCOA1, RPL29, ZMAT2, ZNF624, TRIM2, CPS1, NDUFB8, BCAS4, ZNF410, USP42, USP5, BICRAL, DDX39B, ZBTB10, MRPS17, ITGA3, RASAL2, BUD31, CARS1, TAGLN2, GALC, ARL3, TIMM23, NDST2, DICER1, AXIN1, CMBL, SLC45A2, DLL3, SBF2, BNIP2, HAX1, ABLIM3, ADIPOR1, NOL6, MED6, SCAMP3, AGTPBP1, CCDC88A, ITPR3, MRPS35, BBS7, ELOVL4, ZNF74, OXCT2, ARF4, CEP112, FAR2, VCPIP1, TENT4B, PPM1E, CD164, ZNF17, PYCR1, GAR1, ZNF548, CCND3, RBM4B, CST1, PIK3AP1, CYSLTR2, ASB6, PIGF, YIPF6, LNPEP, DET1, TDG, MAGED1, IGF2BP3, STAT3, GLRX2, S100PBP, SGPP1, NCOR2, NET1, USP38, DBI, LARS1, SLC39A1, DYNC1I1, SLC7A1, NOL11, ZRSR2, NDUFA9, CXCL8, PSPH, CNEP1R1, ZBED4, DNAJC19, NDUFB9, PDHX, APPBP2, CGGBP1, PCBP2, FGFRL1, EGR1, ARAF, THBS2, KCNK6, EML4, DAGLB, CRIP2, MCOLN2, ICAM3, DENND11, BHLHE40, B4GALT6, NBEA, RILPL1, PSMB8, PPP6R2, POT1, GGCT, DPP3, PCYT2, XRCC1, CKLF, MYL6, KLHL27, MRPL16, BEND3, ZFAND5, NRIP1, PLSCR3, SLC39A14, CDH1, UFC1, FBXO11, GRK4, NCKAP1, PSMC5, ZNF426, ATP2C1, CTTN, INPP1, SP3, SAMD9L, POP5, SIGMAR1, RBM12, ZNF202, DCLRE1A, DHRS4, ALDH3A2, FYTTD1, RAB11FIP2, ASS1, ZNF721, CLIP4, SALL4, EIF4E3, TADA2B, HDAC11, PRKCB, ROMO1, KCNN2, LACTB, GTPBP2, ZNF264, TP53RK, USP36, RNF14, SBNO2, NUDT10, SLC35C1, MGMT, NRSN2, KLC4, HAUS4, RP2, WDR54, CMTM7, ADNP, TNPO1, GRTP1, PNKP, CEP68, NUMB, CCT5, SLC15A3, ROCK2, ATMIN, THNSL1, ALDOA, BBIP1, NAB1, SEMA4C, SPOPL, SLC37A4, SKP1, GPAA1, CCSER2, RNASEL, SERPINF1, ZC3HAV1, IBTK, UBL3, CBX5, EEF1A2, PIGP, GLB1L, SP4, LBH, SLC25A45, PFN2, SINHCAF, LPCAT3, HSPA1L, TMED9, PHC1, TMEM47, SLC39A8, ZFAND3, INPP5B, SLC25A24, ATM, PIGA, PDCD7, CHCHD3, MCOLN3, GULP1, RAP2C, SNUPN, ARRDC4, DYM, ZNF813, MRTFB, B3GALNT1, ATF1, RPA3, ADAM15, TTYH2, RWDD1, PRMT3, SATB2, ITGA9, SLC2A6, MTCH1, ZNF146, PSMA4, FEZ2, NUDT9, HEATR5B, ASPHD1, STOX2, NETO2, BEX4, LCLAT1, AKAP13, LYN, CAVIN1, MTSS1, ZNF608, CUTA, AGGF1, HES1, TCF12, SLC31A1, DENR, LYPD1, TMEM117, MRPS22, HPGD, HCST, ANGEL2, TTL, LIPT1, TSEN15, COL1A2, ADM, CPSF6, ZNF425, CERT1, PBX3, SLC2A1, SRPRB, CEMIP2, VMP1, LRRC56, MTMR9, CADM1, WSB1, KCTD14, CIB2, CLPX, OSBPL3, ATF4, CCDC106, TOMM20, FOXD2, MRPL43, KLF5, CLPTM1, ABCE1, ATP11C, F8, DDOST, TFAP2C, TGIF2, DCTD, JARID2, CDK7, USP25, EIF2B5, FUCA1, CRNKL1, SPRN, SEMA5A, SCRN3, LMO4, PSMB3, RTN4R, MBP, EPDR1, LINGO1, PEX14, GRINA, LRRC58, NDUFA13, EIF4A3, NPDC1, MAT2B, APOD, COG5, KIAA0232, CD36, CHEK1, IMP4, DENND2B, NAF1, FERMT3, FOXO1, PHGDH, USP9Y, LONP1, ZNF134, OAT, ABCC2, ACCS, SND1, ABTB2, NCCRP1, HERC2, CHST12, WASF3, G6PD, NLGN4X, HSPB8, HERPUD2, DNAJA3, ETFB, GNA13, ANP32B, ZNF618, RABAC1, SMARCD1, ATF3, RAB21, PGK1, AZI2, EEF1E1, DAB2, MAP2, DDA1, PNPLA7, IMPDH1, ZNF189, TIGD7, CDC37, JAZF1, SGCD, MACROH2A2, FIBP, PER2, ADNP2, MYPOP, KAT6A, AKTIP, SEC13, MITF, CNPY2, DUT, CDR2, SLTM, TWF1, BST1, B4GALT7, LDLRAD3, CDYL, PACSIN2, DPYSL3, QSOX1, MBNL1, APPL2, RHOT1, AIF1, SLC1A5, KLHL42, RBMX2, BRMS1L, HINT3, VAMP2, ANAPC1, ADD3, FNBP1, SET, LSM14A, TRAF5, YARS1, ARL9, BOD1, SF3A3, FAR1, TMEM185A, CENPV, DIABLO, PDZD8, MAN2B2, APOBEC3C, ACVR2A, RNF7, NEU1, CERS2, PSMA1, ZNF470, SLC16A4, KLF4, UGT2B7, TPD52L2, ALDH7A1, COL11A1, RNF128, RAB11FIP5, ZNF362, B9D2, BSCL2, KCTD20, ITM2B, TMX2, SMAD9, TAFA3, MYO6, PDIK1L, NUDT18, SLC25A20, SHMT1, JMY, ZNF521, CYP39A1, DHH, TLE1, PIF1, TMPRSS11B, EIF4A1, KRIT1, PNPLA6, EFEMP2, LSM8, NECAB2, CASP1, SDF4, PLEKHG1, PTCD3, TAF1B, UBE3A, THYN1, SHPK, SUMO3, ANKRD16, ACTN1, SLK, STAC, PLRG1, SEC23B, NANOS3, RFPL2, SRGAP1, ALG3, TAF9B, DKC1, LRRC40, PLXDC2, ABCB6, NIFK, EDEM2, MGST3, LAMTOR3, ACADVL, GOLT1B, RRAS, KLF11, BAG5, PFKFB3, UBE2T, WDR4, VARS1, ZNF148, SEL1L3, LDHC, ALKBH8, TRMT13, UNG, PLPP7, TIPARP, COL7A1, STMN3, LARP1, TIAL1, UBE2G2, ACO1, NDUFA1, RASSF7, POLR3B, WDR72, KDM2B, NFIC, GOSR2, USP46, SF3A1, CAVIN3, TRAK1, NT5C2, DIPK1B, RASIP1, SKIC2, RPN1, ANKRD13C, EPS15, F12, ZNF556, FAM89B, BEX2, POGK, ADGRB3, MANF, RIOK1, PLOD1, PPFIA1, RAD51B, EIF1, COMMD2, CREB5, SLC37A3, CSNK1D, MIEF1, CD109, UBIAD1, TPI1, RSL24D1, CDC42SE2, ILK, CALR, PAN3, USP48, TRDMT1, SELENOW, PRPSAP1, ATP9A, ERMAP, ZRANB2, STXBP6, TNFRSF14, MRFAP1L1, FAM114A1, DYRK1A, ZEB2, SIPA1, PRMT2, MGST2, SYT16, NAP1L3, CYTH3, ARID4A, RPGR, SPON2, UTP14A, ZCCHC8, POPDC1, SEMA6D, TUSC3, CSTF3, MPST, MRPS21, SMARCC2, DENND5B, MIX23, DENND10, MYC, SENP6, TFAP2A, EIF5A2, RMI1, RNF138, CNOT1, ZNF630, ABHD2, ERLIN2, GRPEL2, ADCY1, TMEM87A, CYTL1, SUCLG2, INF2, ZDHHC16, KMT5B, SLC33A2, TRAPPC5, GUF1, ADAM23, DYNLRB2, ATP5MC1, MLLT10, YIPF3, IFIT2, SLC4A7, ASMTL, UFSP2, USP14, ZMYM4, PRPF38B, MRPL58, NAA38, COX7A2, NDUFB3, KLHL5, NIPA2, HLA-G, CADPS2, LGALS8, RNASET2, ODAD4, SPOCD1, JPH1, H4C15, COPS8, DDB1, MFSD6, CADM4, ISOC2, DDX5, ZNF333, PHLDB1, PDCD4, SIRT4, TMEM205, MPZL1, EAF1, THAP12, GLIS3, GOLGA2, TPM4, BDH1, PTBP3, ANO10, AKIRIN1, CLPTM1L, RBM14, STOM, ZNF16, SEMA3C, PATL1, PLPP4, MPPED2, ECI1, ZNF280D, C5, MAN1C1, MYH10, P4HB, RABGGTA, ZNF358, PIK3CB, SMAD2, WDR91, GRIK2, RPN2, DOCK5, PRKD1, ARID2, NR2F1, TMT1A, SEC31A, TEX15, YTHDC2, RHOQ, TRPC4AP, CSNK1G3, APPL1, S100A1, NME1-NME2, ARHGAP42, DCXR, OSBP, MED10, CDK2, BRIX1, OGFOD1, ELOB, RO60, INPP5E, CREBBP, NAP1L4, SMAP2, COX20, SOAT1, LIN7C, ARL2, PCDH7, PIM2, TMBIM4, PYROXD1, PIGN, GAS2, S100A16, POLE3, IFI27L1, PHLDA2, DPH3, SH3BGRL3, FADS1, USP6NL, ETF1, TRIB2, SCAF11, FAM133B, MIER3, SLC25A36, WTAP, SLC38A2, ADM2, AZIN1, SMO, RAB3IL1, CFL1, MDGA2, TMEM255A, RAB4A, DEDD2, PKN2, GAK, SVIL, PPP1R2, KDELR3, FABP7, DCBLD2, GMFG, SFT2D3, CAMK2D, NEDD4L, GNB4, USP8, PKP4, PLXNB3, ZFP82, TECR, SLAIN1, RASA1, RNF32, HSPA13
Column: SKI2-4-e394-s004.xlsx-SupplementaryTable3_CALM_vs_Nor-Unnamed_1

Paper: PMC11442068 (part 1 of 2)
